Paper: PMC6144143
Source: Rummagene, which extracts columns of genes from supplementary tables. Genes are given as human symbols even where the study used another organism, and not in the table's order.

Column: CAM4-7-4273-s006.docx-0-Symbol
Caption: 237 genes associated with CE tumors. A group of 48 genes was selected (Table **S3**)  Click here for additional data file
Genes (44): ABCC3, ALPK2, AOX1, ARSF, CDSN, DNAH11, DNAI3, DOK7, DPP4, ERP27, ESM1, F2RL2, F7, FBLN7, GALNT3, GAS2L3, GDF15, H4C11, HOXB3, IL13RA2, IMPG2, KMO, LRIT2, MACC1, MAP1LC3C, MEOX2, MOXD1, NMUR1, OR1L8, PLEK2, POSTN, RBM44, RIPPLY2, SALL4, SCML4, SCN9A, SLC47A2, SYNPO2L, TMEM26, TNFAIP6, TNFSF18, TPRG1, WNT16, WNT7B

Column: CAM4-7-4273-s007.docx-0-Symbol
Caption: TNFAIP6 (0.0872), GDF15 (0.0746), MEOX2 (0.0188), POSTN (0.0090), and ABCC3 (0.0006) (Figure 5, Table **S4**)  Click here for additional data file
Genes (7): ABCC3, GDF15, MAP1LC3C, MEOX2, POSTN, TMEM26, TNFAIP6
